Gene lists read by software from the paper's tables and supplementary files (Rummagene). Names were converted to human gene symbols, whatever the organism studied; row order is not kept.

Genes (13): AR BRAF CTNNB1 EGFR ERBB2 ESR1 IDH1 KRAS MET MYD88 NRAS PIK3CA TP53
Column: life-11-00890.nxml--Gene
Caption: is the ultimate goal to guide treatments for the detection of mutations in ctDNA (**Table 1**)  Targetable mutations in ctDNAESR1PIK3CAERBB2/HER2KRASTP53IDH1METERBB2CTNNB1EGFRBRAFNRASARMYD88VDJ

Paper: PMC8468354
